Gene lists read by software from the paper's tables and supplementary files (Rummagene). Names were converted to human gene symbols, whatever the organism studied; row order is not kept.

Genes (17): CCL13, CCL17, CD14, CRP, IL10, IL13, IL18, IL4, IL5, IL6, IL7, IL9, MMP3, MMP9, TIMP1, TIMP4, VEGFA
Column: 00222-2024.nxml-TABLE_2-Mediator_name

Paper: PMC11647938
